Paper: PMC9377208
Source: Rummagene, which extracts columns of genes from supplementary tables. Genes are given as human symbols even where the study used another organism, and not in the table's order.

Column: v1.xml-Table_2-Gene
Genes (40): ACOT7 AKAP6 ARHGAP23 ARHGEF2 ATP2B1 CCDC88C COMT CSNK1E DYRK2 ELMO2 ERO1A FGFR3 HNRNPA1 IGF1R ITPRIPL1 JDP2 LAPTM4B LRIG1 MTMR7 NRP1 PCP4L1 PHGDH PLEKHG4 PLXNB2 RAI1 RFC2 RPS5 RPS6KA2 SH2D4A SHMT2 SLC1A5 SLC34A1 SLC7A11 SPTBN2 TERF2 TP63 TSC2 VSTM4 ZMYND8 ZNF827
